Gene lists read by software from the paper's tables and supplementary files (Rummagene). Names were converted to human gene symbols, whatever the organism studied; row order is not kept.

Genes (18): ADA, AK2, CD247, CD3D, CD3E, CD3G, CORO1A, DCLRE1C, FOXN1, IL2RG, IL7R, JAK3, LIG4, NHEJ1, PNP, PRKDC, RAG1, RAG2
Column: v1.xml-Table_2-Gene_Symbol

Genes (6): CYBB, IFNGR1, IFNGR2, IL12B, IRF8, STAT1
Column: v1.xml-Table_6-Gene_Symbol

Paper: PMC4792288
